Source: Rummagene, which extracts columns of genes from supplementary tables. Genes are given as human symbols even where the study used another organism, and not in the table's order.

Genes (7): SLC1A5, SLC38A1, SLC38A2, SLC38A3, SLC6A14, SLC7A11, SLC7A5
Column: fonc-13-1143798.nxml--Solute_carrier_number
Caption: (CRC), breast, and pancreatic cancers (26). Additional information on glutamine transporters is provided in **Table 1**  Main membrane-anchored amino acid transporters of glutamine, their properties, and the cancers in which they are overexpressedASCT2LAT1xCTSNAT1SNAT2SNAT3ATB0,+

Genes (5): SLC1A5, SLC38A1, SLC38A2, SLC38A3, SLC7A11
Column: fonc-13-1143798.nxml--Common_name

Paper: PMC10029103
